Paper: PMC8996536
Gene lists read by software from the paper's tables and supplementary files (Rummagene). Names were converted to human gene symbols, whatever the organism studied; row order is not kept.

Column: 13046_2022_2346_MOESM11_ESM.xlsx-healthy_controls-Table_S1_Clinical_characteristics_of_plasma_samples_from_NSCLC_patients_and_healthy_controls_corresponding_to_Figure_1A
Caption: demonstrated that YRNA-derived fragments in EVs can serve as potential biomarkers for various cancers [**1**]  Additional file 11: Table S1. Clinical characteristics of plasma samples from NSCLC patients and healthy controls
Genes (18): BBS9, C12orf57, C2, C3, C4A, C5, C6, C7, C9, CD82, CKLF, NUCLEOLIN, PLAC8, POLR3F, POLR3G, POLR3H, SUPT20H, TBL1XR1
